Paper: PMC5552680 (part 1 of 2)
Gene lists read by software from the paper's tables and supplementary files (Rummagene). Names were converted to human gene symbols, whatever the organism studied; row order is not kept.

Column: 41598_2017_8329_MOESM2_ESM.xlsx-Up_regulated-ENSEMBL_GENE_ID
Caption: characteristic direction (with false discovery rates lower than 0.05) are reported in Supplementary File **SF2**  Supplementary file 2
Genes (952): ABCC3, ABCD3, ABLIM1, ACAD10, ACOT7, ADAM10, ADAM15, ADAM9, ADGRG6, AFF3, AGAP1, AGAP3, AGFG1, AGPAT3, AGR2, AGRN, AGTRAP, AHNAK2, AIP, AK2, AKIRIN2, AKR1C1, AKR1C2, AKR1C3, AKT1S1, ALKBH7, AMMECR1, ANK2, ANKFY1, ANLN, ANP32E, APH1A, APLP2, ARF6, ARFGEF1, ARFGEF2, ARFIP1, ARG2, ARHGAP29, ARHGAP5, ARHGDIA, ARHGEF2, ARID1A, ARIH2, ASAH1, ASAP3, ASCC1, ASCL1, ASNS, ASPH, ASPM, ASS1, ASXL2, ATF2, ATL2, ATP11A, ATP13A3, ATP2B4, ATP6V1C1, AURKB, BACE2, BARD1, BAX, BCAT2, BCL2L1, BCL2L13, BHLHE41, BIRC5, BLVRA, BPNT1, BRCA1, BRIP1, BSG, BTF3L4, BTG2, BUB1, BUB1B, C1QBP, C4orf46, C5orf22, CAB39, CALU, CAMKK2, CANX, CAPRIN1, CAPS, CARNMT1, CARS1, CASP8, CBFA2T2, CBFB, CBS, CBX4, CBX5, CCDC122, CCDC125, CCDC22, CCDC88A, CCNA2, CCNB1, CCNB2, CCNE2, CCNF, CCNL2, CCT2, CD276, CD320, CD44, CD46, CD55, CD58, CD99L2, CDC20, CDC42EP4, CDC42SE2, CDC50A, CDC5L, CDC6, CDC7, CDCA2, CDCA3, CDCA8, CDH1, CDK1, CDK13, CDK2, CDK5RAP2, CDKAL1, CDKN2B, CDKN3, CDS2, CDV3, CEACAM5, CELF1, CELSR1, CENPA, CENPF, CEP20, CEP295, CEP55, CEP97, CFL2, CHCHD3, CHEK1, CHP1, CHRDL1, CHRM3, CHRNA4, CIRBP, CIZ1, CKAP5, CLDN1, CLEC2D, CLIC4, CLK4, CMBL, CNNM2, CNOT1, CNOT3, CNOT6L, CNR1, COL11A1, COL4A6, COPA, CPD, CPN1, CPNE3, CPVL, CREB1, CRIP2, CRKL, CRTAP, CRYZL1, CTDSPL2, CTH, CTLA4, CTNNA1, CTTN, CYB5R3, CYB5R5, CYC1, CYRIB, CYTH3, DAPK1, DAZAP2, DBF4B, DBT, DCAF15, DDIT4, DDIT4L, DDR2, DDX11, DDX17, DDX3X, DDX42, DEPDC1, DEPDC1B, DESI2, DHCR7, DHPS, DHX36, DHX9, DIS3L2, DLAT, DLEC1, DLG1, DLGAP5, DOCK5, DOCK6, DPP9, DSG2, DST, DSTYK, DTL, DTNA, DTNBP1, DUS3L, DUSP19, DUSP3, DVL2, DYNC2H1, E2F7, ECI1, ECT2, EEF1A2, EFNA5, EHMT1, EHMT2, EIF2S3, EIF3B, EIF4B, EIF4EBP1, EIF4G1, EIF5A, ELAVL1, ELL, ELMO2, EML2, EML4, ENKD1, ENO1, ENSA, EPAS1, EPCAM, EPHA3, EPHA4, EPHX1, EPRS1, ERAP2, ERBB2, ERLIN1, ESPL1, ESYT2, ETNK1, ETS1, ETV1, ETV4, EXO1, EXOC4, EXOC5, EXOC6, EXOSC2, EYA4, EZH2, EZR, F11R, F12, FADS2, FADS3, FAF1, FAH, FAHD2A, FAHD2B, FAM161A, FAM168B, FARSB, FAXC, FBXO28, FBXO38, FBXW11, FEN1, FERMT2, FGF12, FGF13, FIP1L1, FLAD1, FLII, FLNA, FLNB, FLOT2, FLYWCH1, FNBP1L, FOXK2, FOXM1, FOXRED2, FRMD4A, FSD1L, FUS, FYCO1, FYTTD1, FZD6, G2E3, G3BP1, G3BP2, G6PD, GADD45GIP1, GANAB, GART, GAS2L3, GATD3, GDI2, GEMIN8, GEN1, GFM2, GFRA1, GGA2, GGH, GINS1, GLE1, GLS, GM2A, GNA13, GNG12, GNG4, GNL3L, GNS, GOLGA8A, GOLGA8B, GOPC, GPM6B, GPR39, GPSM2, GRB10, GRB7, GRIN2A, GRK2, GRPEL2, GSK3B, GSN, GSR, GSTM4, GSTT2, GSTT2B, GTF2F1, GTF2H2, GTPBP2, GTSE1, GUF1, HACD2, HACD3, HADHA, HEY1, HIBADH, HINT3, HIPK1, HJURP, HKDC1, HMGB2, HMGB3, HMMR, HNRNPC, HNRNPH1, HNRNPU, HOXA7, HOXD4, HOXD8, HP1BP3, HPCAL1, HPS3, HPSE, HS6ST2, HSF1, HSP90AA1, HSP90AB1, HSPA4, HSPD1, IAH1, ICE2, ID4, IFI27, IFI44L, IFIH1, IFIT2, IFT56, IFT70A, IGF2BP2, IGSF3, IL13RA1, IL1A, IL6ST, ILF3, INF2, INHBE, IQGAP1, IQGAP3, IRAK1, ISYNA1, ITGA10, ITGB1BP1, ITGB4, ITGB8, ITPR3, JUND, KBTBD2, KCNT2, KCTD5, KDM1B, KDM5A, KDM6A, KICS2, KIF11, KIF14, KIF15, KIF18B, KIF20A, KIF22, KIF23, KIF2C, KIF4A, KLF5, KLF6, KLHL24, KNL1, KRT80, LAMA5, LAMB1, LAMP1, LAPTM4B, LARP4B, LBR, LDLR, LEPR, LGALS1, LGALS3BP, LIMD1, LIN7C, LMLN, LMNB1, LONP1, LPP, LRATD2, LRCH3, LRPPRC, LRRFIP1, LRSAM1, LSM11, LSM2, LSM4, LSS, LTAP1, LURAP1L, LY6E, MACROD1, MAD2L1, MAGEA12, MAGEA3, MAGEA6, MAGEC1, MAP2K2, MAP3K1, MAP3K2, MAP3K7, MAPK1, MAPK14, MAPKAPK3, MAT2A, MAU2, MAVS, MAZ, MBIP, MBNL1, MBNL2, MBTPS2, MCAM, MCCC2, MCL1, MCM10, MCM2, MCM3AP, MCM4, MCM5, MCM7, MDM2, MDM4, MEF2C, MELTF, MET, MEX3C, MFAP3, MFN1, MFN2, MGAT4B, MKI67, MKLN1, MKRN2, MND1, MNS1, MOCS3, MOV10, MPHOSPH9, MRPL30, MRPL43, MRPL44, MRPS12, MRPS18B, MRPS2, MSH6, MTA1, MTMR1, MTREX, MTUS1, MVK, MYBL1, MYBL2, MYSM1, NADK, NAMPT, NAP1L4, NBEAL2, NBR1, NCAM1, NCAPG, NCAPG2, NCAPH, NCBP2, NCKIPSD, NCOA2, NCOR1, NDC1, NDC80, NDFIP2, NECAB3, NEK2, NELFCD, NEMP1, NETO2, NF1, NFATC3, NFE2, NFE2L2, NFYB, NGEF, NHSL1, NIBAN1, NIPA1, NIPSNAP1, NMD3, NNT, NOLC1, NONO, NOTCH2, NPIPB4, NPY, NQO1, NR2F6, NRN1, NRP2, NSD2, NSMAF, NT5C, NUDT21, NUF2, NUMA1, NUP210, NUP98, NUPR1, NUSAP1, OBSCN, OIP5, OSBPL10, OSBPL6, OSMR, P4HB, PACRGL, PAICS, PALMD, PALS1, PARP1, PATZ1, PAX8, PBK, PCBD1, PCIF1, PCLAF, PDCD5, PDE7A, PDGFC, PDLIM3, PDLIM5, PDP2, PDPR, PDXDC1, PDZK1, PFN1, PGRMC1, PHB1, PHGDH, PIK3C2A, PITX1, PITX2, PKM, PKMYT1, PKN2, PLAC8, PLAU, PLD1, PLEC, PLEKHB1, PLEKHH1, PLK1, PLK2, PLPBP, PLXNB1, PNISR, PNRC2, POGZ, POLD1, POLDIP3, POLE, POLH, POLQ, POLR1C, POLRMT, POMGNT1, POMZP3, PON1, PPARA, PPFIBP1, PPIE, PPIF, PPP1R9A, PPP2R2C, PPP2R5D, PPP4R3A, PQBP1, PRAME, PRDX5, PREPL, PRKAB1, PRKAR1A, PRKAR2A, PRP4K, PRPF6, PRPSAP1, PRR14, PRRC2C, PRSS33, PSAT1, PSCA, PSEN1, PSIP1, PSMC3, PSPC1, PTBP1, PTGES, PTGR1, PTPN11, PTPN12, PTPN5, PTPRA, PTPRG, PTPRJ, PTPRS, PVR, PXN, RAB5A, RAB6A, RAB8B, RABEP1, RABGAP1L, RABIF, RAD21, RAD23A, RAD54L, RALGAPA2, RALGPS2, RANBP2, RANGAP1, RASAL2, RASGEF1A, RBFOX2, RBM22, RBM33, RBM48, RBM5, RBP7, RC3H1, RC3H2, RCC1, RDX, REEP3, REPIN1, RERE, RFC5, RFXANK, RGS20, RHBDD2, RHBDF1, RHOA, RHOB, RHOBTB3, RHPN2, RIBC2, RIGI, RIMKLB, RIPK4, RNF144B, RNF157, RPAP3, RPS21, RRBP1, RRM1, RRM2, RXRB, S100A10, SACK1D, SAE1, SAFB, SAMD4B, SAMHD1, SCARB1, SCARB2, SCD, SCEL, SCYL2, SEC61A1, SEC63, SENP1, SEPTIN2, SETD3, SETD5, SFXN4, SH3GLB2, SHCBP1, SHMT1, SHMT2, SIAH1, SIK3, SIKE1, SKA1, SKAP2, SKIC3, SKP2, SLAIN2, SLC16A1, SLC19A1, SLC22A23, SLC25A23, SLC25A37, SLC25A39, SLC27A2, SLC2A11, SLC2A4RG, SLC38A10, SLC39A14, SLC39A6, SLC3A2, SLC48A1, SLC52A2, SLC7A11, SLC7A5, SLFN13, SLITRK6, SLMAP, SMAD1, SMAD3, SMARCC1, SMARCC2, SMC3, SMC4, SMG7, SMURF1, SNAP23, SNAPC1, SNTB1, SNX19, SNX27, SNX7, SORCS3, SORT1, SOS2, SP1, SP110, SPAG5, SPAST, SPATA6, SPATC1L, SPC25, SPDYE2, SPG7, SPIRE1, SPP1, SPRR3, SPTBN1, SPTLC1, SQLE, SRGAP2B, SRPRA, SRRT, SRSF1, SRSF3, SRSF4, SSR1, SSRP1, STAT1, STAT2, STAT5B, STEAP3, STON2, STX16, STX3, STYX, SUPT16H, SUSD2, SWAP70, SYNGR2, SYT12, TAC1, TACC3, TAF6L, TAF9B, TAOK1, TBCD, TBL1XR1, TCAIM, TCEA2, TCF3, TECR, TENT2, TENT5B, TFAP2A, TFE3, TFRC, TGFA, THNSL1, THRAP3, TIA1, TIMELESS, TIMM44, TJP1, TK1, TKT, TLE1, TMCC1, TMED2, TMEM106C, TMEM121, TMEM234, TMEM255A, TMEM259, TMEM38B, TMEM53, TMEM9, TMEM97, TMOD3, TMPO, TMTC1, TMTC4, TMX1, TNC, TNFRSF10B, TNNT1, TNRC6C, TOP2A, TP53, TP63, TPD52, TPR, TPX2, TRA2A, TRAK1, TRAM1, TRIB3, TRIM16, TRIM2, TRIM47, TRIO, TROAP, TRRAP, TSN, TSPAN12, TSPAN2, TTK, TUBGCP2, TUSC3, TUT7, TWF1, TXLNG, TYMS, TYRO3, TYSND1, UBA6, UBE2C, UBE2H, UBE2T, UBE3C, UBE4B, UBR4, UBTF, UBXN4, UBXN6, UCKL1, UEVLD, UGCG, UNC93B1, UPF3A, UQCRC1, USP10, USP19, USP21, USP34, USP42, VAMP3, VARS1, VDAC1, VEGFA, VMP1, VPS26C, VPS35, WAPL, WARS2, WASL, WBP11, WDR1, WDR48, WDR59, WDR6, WDR76, WDTC1, WSB1, WWP2, XPO1, XPO5, XPO7, XRCC5, XRN2, YKT6, YWHAE, YWHAZ, ZBTB18, ZBTB38, ZDHHC5, ZFP36L2, ZMYND11, ZNF160, ZNF24, ZNF277, ZNF317, ZNF644, ZNF655, ZNF692, ZSWIM7

Column: 41598_2017_8329_MOESM2_ESM.xlsx-Down_regulated-ENSEMBL_GENE_ID
Caption: characteristic direction (with false discovery rates lower than 0.05) are reported in Supplementary File **SF2**  Supplementary file 2
Genes (1016): A2M, AADAC, AASDH, ABAT, ABCA8, ABCC9, ABHD5, ABI3BP, ACKR3, ACKR4, ACOX2, ACP2, ACSL5, ACTA2, ACTRT3, ACVRL1, ADAM12, ADAMTS1, ADAMTS12, ADAMTS2, ADAMTS6, ADAMTSL1, ADAMTSL4, ADGRA2, ADGRF5, ADIRF, ADRA2A, AGMAT, AGTR1, AJAP1, AK5, AK8, AKAP12, AKAP19, ALCAM, ALDH1A2, ALDH1A3, ALG13, ALG14, ALKAL2, ALOX5, AMPD3, AMPH, ANGPT1, ANGPTL4, ANK3, ANKH, ANKRD12, ANKRD22, ANKRD36, ANKRD44, ANO1, ANOS1, ANTXR1, ANTXR2, ANXA3, AOX1, APCDD1, APH1B, API5, AQP3, AR, ARHGAP24, ARHGAP5, ARHGDIB, ARHGEF9, ARID1B, ARL10, ARL14, ARMCX4, ARNT2, ARSB, ARSK, ARX, ASPH, ASPN, ATOH8, ATP10A, ATP6V0E1, ATP8A1, ATP8B1, ATRX, AVIL, B3GALT2, BACE1, BAG4, BARX1, BDNF, BEND6, BEX1, BHMT2, BLTP3B, BMP2, BMP2K, BMP6, BOC, BOD1L1, BOLA2, BOLA2B, BRAF, BRINP3, BRWD3, BST1, BTG1, BTRC, C11orf24, C11orf96, C17orf67, C1S, C1orf21, C1orf54, C20orf202, C9orf72, CAB39L, CACNA1A, CACNA2D1, CACNB2, CACNB4, CADPS, CALD1, CALHM5, CALHM6, CAMK2N1, CARD6, CAVIN2, CAVIN3, CBLB, CCDC32, CCDC80, CCDC81, CCL11, CCL2, CCL20, CCL26, CCN4, CCND2, CCND3, CD1D, CD274, CD36, CD44, CD52, CD53, CD93, CDC42, CDC42BPA, CDCP1, CDH11, CDH13, CDH6, CDK14, CDKN1C, CELF2, CEMIP, CENPV, CEP126, CERS6, CFAP251, CFAP263, CFAP299, CFAP70, CFB, CFH, CHGB, CHI3L1, CHL1, CHODL, CHSY3, CHURC1, CILP, CLEC11A, CLEC2B, CLIC6, CLU, CMIP, CNN1, COL10A1, COL11A1, COL12A1, COL13A1, COL15A1, COL1A1, COL1A2, COL3A1, COL5A1, COL5A2, COL5A3, COL6A3, COMP, COPZ2, COX7A1, COXFA4L3, CPA3, CPB1, CPE, CPED1, CPXM2, CRACDL, CRACR2A, CREB3L1, CREM, CRLF1, CRLS1, CRP, CSGALNACT1, CSRNP3, CTBP1, CTDSPL, CTSK, CTSO, CUX1, CXCL10, CXCL12, CXCL2, CXCL3, CXCL8, CXCR4, CYBB, CYFIP2, CYP1B1, CYP2E1, CYP3A5, CYTL1, DAAM2, DAPP1, DAW1, DCAF16, DCHS1, DCN, DDAH1, DDX17, DDX3Y, DDX43, DEPTOR, DEUP1, DHRS2, DHX29, DIO2, DIRAS3, DKK1, DKK2, DKK3, DLK1, DMXL2, DNAH1, DNER, DOCK11, DOK5, DPF3, DPT, DRP2, DSEL, DSP, DUOX2, DUSP16, DUSP2, DYNC1I2, EBF1, EBF2, EBF3, EDIL3, EDNRA, EDNRB, EED, EEF1D, EFEMP1, EFEMP2, EFS, EGR1, EGR3, EGR4, EHD3, EIF1AY, EIF5A2, ELFN2, EMC7, EMCN, EML5, EMP1, EMSY, ENDOD1, ENPEP, ENPP2, ENPP4, ENTPD4, EPB41L2, EPB41L3, EPC1, EPG5, EPHA1, EPHA5, EPM2A, ERO1B, ESM1, ETNK1, ETS2, EVA1C, EVI2A, EVI2B, EXOSC3, F2R, F2RL2, FAM107B, FAM131A, FAM162B, FAM20A, FAM241A, FAM24B, FAM3B, FAM43A, FANK1, FAP, FAS, FBN1, FBN2, FCF1, FCGRT, FCMR, FERRY3, FGA, FGF1, FGF5, FGF7, FGF9, FGFR1, FGL2, FIBIN, FILIP1L, FKBP10, FKBP1A, FKBP7, FLI1, FLT1, FMNL3, FMO1, FMO3, FMO4, FMOD, FN1, FNIP2, FOXE1, FOXF1, FOXF2, FOXN3, FOXO1, FST, FSTL1, FSTL3, FUT4, FXYD6, FZD7, G0S2, GAB1, GADD45G, GALC, GALNT15, GALNT2, GALNT5, GAREM1, GC, GCG, GDNF, GEM, GGACT, GHR, GIMAP6, GIPC2, GLB1L, GLI2, GLIPR1, GLRX, GLT8D2, GMFG, GNAS, GNB4, GPAT2, GPATCH2L, GPCPD1, GPR155, GPR183, GPR65, GPR68, GPX7, GRAMD2B, GREM1, GRIA3, GRK5, GSTM3, GTPBP8, GYG2, GYPE, H3-3A, H3-3B, HACD4, HAS2, HAUS2, HBEGF, HCLS1, HECTD1, HECW2, HENMT1, HEPH, HHIP, HIC1, HIVEP3, HLA-DPA1, HMBOX1, HMCN1, HOMER1, HOOK3, HOPX, HOXA5, HOXB5, HS3ST3A1, HS3ST3B1, HSD11B1, HSD17B2, HSD17B6, HSPA5, HSPB3, HSPB6, HSPB7, HTRA1, IAPP, ID2, IER3IP1, IFNLR1, IGF1, IGFBP4, IGFBP5, IGFBP6, IGHMBP2, IKZF2, IL11, IL17RA, IL1A, IL1B, IL24, IL32, IL6, INAFM2, ING3, INHBA, INMT, INPP4A, INTS7, IQGAP2, IRAG1, IRAG2, IRAK3, IRS1, IRX4, ISL1, ITGA11, ITGA8, ITGAM, ITGBL1, JAG1, JAM3, JCAD, JHY, KBTBD8, KCNAB1, KCNC4, KCND2, KCND3, KCNE3, KCNJ2, KCNJ8, KCNK2, KCTD12, KCTD20, KDM5D, KIAA1755, KIF13A, KISS1R, KIT, KLF4, KLF9, KLHL13, KLHL3, KLHL41, KRABD1, KREMEN1, KRT23, KRT33A, KRTAP1-1, KRTAP1-5, KSR1, KYNU, LACC1, LAMA2, LAMA4, LAMC2, LAMTOR3, LAPTM5, LCORL, LCP2, LDB2, LHFPL6, LIFR, LIMK2, LIN7A, LMCD1, LMF1, LMO2, LMO7, LMOD1, LOX, LOXL3, LPAR1, LPAR3, LPAR6, LPCAT2, LPXN, LRATD1, LRRC15, LRRC17, LRRC32, LRRC8C, LRRFIP1, LRRN3, LRRN4CL, LTN1, LUM, LXN, LYRM9, MAB21L1, MACC1, MAF, MAFB, MAFF, MAGI2, MAGT1, MAMLD1, MAN1C1, MAN2A1, MAP1A, MAP2K3, MAP3K13, MAP3K7CL, MAPK13, MAPRE2, MARCHF3, MASP1, MBP, MCL1, MCOLN3, MDFIC, MED13L, MED31, MEDAG, MEGF6, MEST, MFAP2, MFAP4, MGARP, MGP, MIB2, MICAL2, MICOS10, MID2, MLPH, MLXIP, MMP1, MMP12, MMP14, MMP16, MMP19, MMP3, MN1, MOB3B, MOCS2, MR1, MRAS, MRGPRF, MRPL57, MRPS15, MTPN, MTR, MUC20, MXRA5, MYCT1, MYH10, MYLK, MYO10, MYOCD, MYOZ2, MYT1, MZT1, NALCN, NAP1L2, NAP1L3, NAP1L5, NAV3, NEFM, NEGR1, NES, NEXN, NFASC, NFATC2, NFATC4, NFIA, NFIC, NFKBIZ, NGF, NID1, NID2, NINJ2, NINL, NIPAL2, NKAIN4, NKX2-3, NLRP2, NMNAT1, NMRK1, NOG, NOTCH3, NOX4, NPAS3, NPR3, NPTX1, NR4A1, NR4A2, NR4A3, NREP, NRIP3, NRK, NRROS, NRXN3, NSG1, NYNRIN, OCLN, OGN, OLFM4, OLFML1, OLR1, ONECUT2, OPA3, OPCML, ORMDL3, OSBPL8, OSR1, OSR2, OTUD1, OXTR, P3H3, P4HA3, PABPC4L, PAK1, PAMR1, PAPPA, PAPSS2, PARD3B, PBLD, PBX3, PCDH10, PCDH18, PCDH9, PCDHB2, PCDHB4, PCDHB5, PCSK1, PCSK5, PDE1A, PDE3A, PDE4B, PDE4DIP, PDE5A, PDE7A, PDE7B, PDE8B, PDGFD, PDGFRA, PDGFRL, PDK4, PDLIM4, PDPK1, PEAR1, PECAM1, PEG3, PELI1, PENK, PERP, PGAP3, PGK1, PGM2L1, PHACTR2, PHETA2, PHF3, PIK3IP1, PIPOX, PIWIL4, PLA2G4A, PLA2R1, PLAG1, PLAGL1, PLAT, PLEKHA4, PLN, PLPP4, PLPP5, PLXDC1, PLXDC2, PLXND1, POMP, POSTN, PPARGC1B, PPM1K, PPP1R14A, PPP1R3C, PPP1R3E, PREX2, PRG4, PRKAR2B, PRR16, PRR5L, PRRX1, PRSS12, PRSS3, PRSS35, PRXL2A, PSD3, PSG1, PSG2, PSG3, PSG5, PSG6, PSG9, PSMD9, PSTPIP2, PTGDS, PTGIS, PTGS1, PTGS2, PTN, PTPRC, PTPRN, PUS7L, QKI, QPCT, RAB2A, RAB33A, RAB3B, RAD23B, RAMP1, RAPH1, RARA, RASD1, RASEF, RASGEF1B, RASGRP1, RASSF8, RBM25, RBM33, RBM41, RBP4, RCBTB2, RCN3, RECK, REG1A, REN, RER1, RERG, RFLNB, RFTN1, RFTN2, RGCC, RGMB, RGS1, RGS2, RGS4, RGS5, RHEB, RHOJ, RIPOR2, RIPOR3, RNF125, RNF180, RORA, RPLP2, RPS27L, RPS4Y1, RPUSD3, RRBP1, RREB1, RUNX1T1, S100A8, S1PR3, SACK1B, SALL2, SAMD9L, SATB1, SCFD2, SCG2, SCG5, SCIN, SCN2A, SCN2B, SCN4A, SCUBE2, SCUBE3, SDAD1, SDCCAG8, SDK2, SEC61B, SELENOP, SEPTIN11, SEPTIN6, SERPINB2, SERPINB7, SERPINB9, SERPINE2, SERPINF1, SERPING1, SETDB2, SF1, SFRP1, SFRP2, SGCD, SGIP1, SH3BGRL2, SH3GL2, SH3RF1, SHISA3, SHISAL1, SKI, SLA, SLC15A2, SLC16A6, SLC1A7, SLC22A4, SLC2A13, SLC2A3, SLC31A2, SLC40A1, SLC46A3, SLC7A8, SLC9B2, SLFN11, SMARCA2, SMCHD1, SMURF2, SNAP25, SNCAIP, SNED1, SNRPE, SNX25, SOBP, SOCS2, SOCS5, SOX4, SPARC, SPATS2L, SPG7, SPIDR, SPINK1, SPON1, SPRY1, SPTBN1, SRGN, SRPX2, SSPN, SSTR1, SSU72, STAMBPL1, STARD13, STAT4, STC2, STEAP2, STK17B, STK4, STMN2, STMN3, STXBP5, SUGCT, SULF1, SUN1, SVEP1, SYNC, SYNDIG1, SYNE1, SYNJ2BP, SYNPO2, SYNPO2L, SYTL2, SYTL4, TACSTD2, TAF5L, TAGLN, TBC1D1, TBC1D32, TBX3, TBXA2R, TCEAL7, TCF21, TCF4, TCIM, TDO2, TDRD12, TEK, TENT5A, TF, TFPI, TFPI2, TGM2, TGOLN2, THAP2, THBS1, THBS2, THOC7, THY1, TIMP3, TLCD2, TLE2, TMED5, TMEFF2, TMEM107, TMEM125, TMEM165, TMEM176A, TMEM176B, TMEM178A, TMEM200A, TMEM204, TMEM35A, TMEM47, TMEM52B, TMOD2, TMT1A, TMTC1, TMTC3, TMX3, TNFAIP3, TNFRSF10D, TNFRSF11B, TNFRSF21, TNFSF13B, TNFSF15, TNFSF4, TNS1, TRAF3IP3, TRAM2, TRERF1, TRIB2, TRIM52, TRPC4, TRPV2, TSC22D1, TSHZ1, TSHZ2, TSHZ3, TSLP, TSPAN5, TTC27, TTR, TUB, TWIST2, TYRP1, UBE2H, UBE2QL1, UNC5B, USP35, USP53, USP7, USP9Y, UTP25, UTY, VAMP1, VAMP4, VANGL2, VAV3, VCAM1, VDR, VEGFC, VEPH1, VGLL3, WDR41, WNK1, WNK4, WNT5A, WRNIP1, XAF1, XIRP1, XPNPEP3, XYLT1, YBX3, YY1, ZBED11, ZBED6, ZBTB47, ZC4H2, ZCCHC2, ZFPM2, ZFY, ZKSCAN7, ZMYM2, ZMYM5, ZMYND12, ZNF175, ZNF24, ZNF404, ZNF415, ZNF44, ZNF502, ZNF506, ZNF521, ZNF573, ZNF585B, ZNF654, ZNF681, ZNF682, ZNF804A, ZNF827, ZNF846, ZNF880

Column: 41598_2017_8329_MOESM2_ESM.xlsx-LEF1up-ENSEMBL_GENE_ID
Caption: characteristic direction (with false discovery rates lower than 0.05) are reported in Supplementary File **SF2**  Supplementary file 2
Genes (149): ABLIM1, ADAM9, AMMECR1, ANK2, ARHGEF2, ARID1A, ASPH, BCL2L1, BTG2, CBFA2T2, CBFB, CCNE2, CCNL2, CCT2, CD99L2, CDC42EP4, CDCA3, CDKN3, CENPF, CFL2, CHRDL1, CNR1, COL11A1, CRIP2, CRKL, CTLA4, DAPK1, DDIT4, DDR2, DDX17, DDX42, DHX9, DSG2, DTNA, EFNA5, EIF4G1, ELAVL1, ELMO2, EML4, ETS1, ETV1, ETV4, EYA4, EZH2, F11R, FAXC, FBXO28, FBXW11, FUS, GANAB, GFRA1, GNA13, GPM6B, GRK2, GSK3B, GSN, GTPBP2, HEY1, HIBADH, HOXA7, HOXD4, HPCAL1, HS6ST2, IL13RA1, ILF3, IQGAP3, ITGB8, ITPR3, JUND, KBTBD2, KIF20A, KIF4A, LAPTM4B, LMNB1, MAT2A, MAZ, MBNL1, MBNL2, MCM7, MEF2C, MET, MFN2, MOV10, MTUS1, NFATC3, NFE2, NFYB, NIPSNAP1, NONO, NOTCH2, NRP2, NUP98, NUSAP1, OIP5, OSBPL6, PALS1, PDE7A, PDGFC, PFN1, PITX2, PLK2, PNRC2, PSIP1, PTPN12, PTPRG, PTPRJ, RAB6A, RAB8B, RALGPS2, RASAL2, RBM5, RERE, RHOB, RHOBTB3, RRBP1, RRM1, SCD, SEC61A1, SEC63, SENP1, SLC16A1, SLC7A11, SMAD1, SMARCC1, SMARCC2, SORT1, STAT5B, SUSD2, TFAP2A, TIA1, TLE1, TMEM9, TP53, TRA2A, TRIM2, UBE2H, UBE4B, UBTF, USP34, WDR1, WWP2, XPO7, XRCC5, XRN2, YWHAE, YWHAZ, ZBTB18, ZDHHC5, ZNF277

Column: 41598_2017_8329_MOESM2_ESM.xlsx-SP1up-ENSEMBL_GENE_ID
Caption: characteristic direction (with false discovery rates lower than 0.05) are reported in Supplementary File **SF2**  Supplementary file 2
Genes (188): ABCC3, ADAM10, AIP, AKT1S1, AMMECR1, ANLN, APLP2, ARFIP1, ASCL1, ASNS, ATF2, BCL2L1, BCL2L13, BRCA1, BRIP1, CALU, CANX, CARNMT1, CBFB, CBX5, CCT2, CDC42EP4, CDCA3, CDK2, CFL2, CHCHD3, CHRDL1, CIRBP, CLDN1, CNOT3, COL4A6, CPD, CREB1, CRYZL1, DAZAP2, DDX42, DHX9, DSG2, DUSP3, DVL2, EFNA5, EIF2S3, EIF4B, EIF4G1, EIF5A, ELL, ELMO2, EML4, ENSA, ETV1, ETV4, EXO1, EYA4, EZH2, FAF1, FBXW11, FGF12, FLII, FLNA, FLOT2, FUS, G3BP2, GANAB, GFRA1, GLS, GNG4, GPM6B, GRB7, GRIN2A, GSK3B, GTPBP2, HIPK1, HOXD4, HSPA4, HSPD1, ICE2, ID4, IL13RA1, IL6ST, ILF3, IQGAP1, ITGB8, JUND, KCTD5, KIF2C, KLF5, LAMA5, LEPR, LGALS1, LRCH3, LRSAM1, MAP3K7, MAT2A, MAZ, MCM7, MEF2C, MGAT4B, MRPL43, NCAM1, NCKIPSD, NCOA2, NNT, NOLC1, NPY, NRP2, NUMA1, NUP98, NUSAP1, OBSCN, OIP5, OSBPL10, OSMR, PALS1, PDPR, PFN1, PGRMC1, PITX2, PLEKHB1, PLK1, PLK2, PLPBP, POGZ, POLDIP3, POLH, PPARA, PPP2R5D, PQBP1, PSEN1, PSIP1, PSMC3, PTPN12, PTPRA, RAB6A, RASAL2, RASGEF1A, RGS20, RHOA, RRBP1, RRM1, SAFB, SEC63, SENP1, SH3GLB2, SHMT1, SLC16A1, SLC25A23, SLC27A2, SMAD3, SNX27, SP1, SPATA6, SSR1, STAT5B, STX16, STYX, SUPT16H, SUSD2, SWAP70, TAF6L, TBCD, TFE3, THNSL1, TIMELESS, TIMM44, TJP1, TMPO, TNNT1, TOP2A, TP53, TPR, TRA2A, TRRAP, UBE4B, UBTF, USP21, VPS35, WARS2, WASL, WDTC1, XPO1, XPO5, XRCC5, XRN2, YWHAE, YWHAZ, ZDHHC5, ZFP36L2, ZNF277

Column: 41598_2017_8329_MOESM2_ESM.xlsx-FOXO4down-ENSEMBL_GENE_ID
Caption: characteristic direction (with false discovery rates lower than 0.05) are reported in Supplementary File **SF2**  Supplementary file 2
Genes (163): ACKR4, ADAM12, ALDH1A2, ANGPT1, ANK3, ARID1B, ATOH8, B3GALT2, BDNF, BEX1, BTG1, C1orf21, CAB39L, CACNA2D1, CADPS, CBLB, CD36, CDH11, CDH6, CDKN1C, CHI3L1, CHL1, CNN1, CREM, CRLF1, CTSK, CXCL12, DAAM2, DCN, DDAH1, DDX17, DNER, DOCK11, DPT, DSP, EBF2, EFEMP1, EGR1, EMCN, EMP1, EMSY, ENPP2, EPM2A, ESM1, ETS2, EVA1C, FBN2, FGA, FGF7, FGF9, FLI1, FLT1, FMNL3, FN1, FST, FSTL1, FZD7, GHR, GLRX, GNAS, GNB4, GRK5, H3-3A, H3-3B, HAS2, HHIP, HOXB5, ID2, IGF1, IGFBP6, INHBA, INPP4A, IRS1, IRX4, ISL1, JAG1, KLHL13, KLHL3, KREMEN1, KRT23, LAMA4, LAMC2, LCP2, LDB2, LIMK2, LOX, LRRC17, LRRN3, MAB21L1, MAF, MAFF, MAP3K13, MASP1, MID2, MRGPRF, MTPN, MYLK, MYOCD, NAP1L5, NAV3, NFIA, NOX4, NPAS3, NPTX1, NR4A1, NR4A2, NR4A3, NREP, NRK, ONECUT2, OPA3, OPCML, ORMDL3, PAPPA, PBX3, PCDH18, PDE1A, PDE7A, PDGFD, PDGFRA, PDK4, PDLIM4, PENK, PHF3, PLAG1, PLN, PLXDC2, PRRX1, PTN, QKI, RAB33A, RARA, RASD1, RASGEF1B, RORA, RREB1, SATB1, SCUBE3, SDK2, SLC16A6, SLC40A1, SMARCA2, SMURF2, SNCAIP, STARD13, STC2, STMN2, SYTL2, TBX3, TCF21, TCF4, TEK, TNFRSF21, TNFSF4, TRERF1, TRPC4, UBE2H, VDR, WNT5A, YY1, ZFPM2, ZNF24, ZNF521

Column: 41598_2017_8329_MOESM2_ESM.xlsx-ConsensusDown-ENSEMBL_GENE_ID
Caption: characteristic direction (with false discovery rates lower than 0.05) are reported in Supplementary File **SF2**  Supplementary file 2
Genes (258): A2M, ACOX2, ACP2, ACTA2, ACTRT3, ACVRL1, ADAM12, ADAMTS1, ADAMTS2, ADGRA2, AKAP12, ANOS1, ANTXR1, ANTXR2, ARHGAP24, ARHGEF9, ARSB, ATP10A, ATP6V0E1, BACE1, BDNF, BHMT2, BST1, BTG1, C11orf24, C11orf96, C1S, C1orf54, CALD1, CALHM5, CAVIN3, CCDC80, CCL2, CCN4, CDH11, CDH13, CEMIP, CFH, CHI3L1, CHSY3, CLEC11A, CNN1, COL11A1, COL12A1, COL15A1, COL1A1, COL1A2, COL3A1, COL5A1, COL5A2, COL6A3, COPZ2, COX7A1, CPED1, CREB3L1, CTDSPL, CTSK, CXCL12, DCN, DDAH1, DEPTOR, DKK1, DKK3, DSP, DYNC1I2, EBF1, EDIL3, EFEMP2, EGR1, EGR3, EHD3, EMC7, EMP1, EVA1C, FAM20A, FAM43A, FANK1, FAP, FAS, FBN1, FCGRT, FGF1, FGF5, FGF7, FGF9, FIBIN, FKBP10, FKBP7, FMNL3, FMOD, FN1, FOXF1, FST, FSTL1, FSTL3, FZD7, GEM, GLIPR1, GLT8D2, GPR155, GPX7, GRAMD2B, GSTM3, HACD4, HBEGF, HEPH, HIC1, HMCN1, HOXA5, HSD11B1, HSPB6, HSPB7, HTRA1, IGFBP4, IGFBP5, IGFBP6, IL6, INHBA, INMT, IRAG1, ITGA11, ITGBL1, JAM3, JCAD, KCNK2, KLF4, KLF9, LAMA2, LDB2, LHFPL6, LMCD1, LMF1, LMO7, LMOD1, LOX, LPAR1, LPAR6, LRRC32, LRRN4CL, LUM, LYRM9, MAFF, MAMLD1, MAP1A, MAP3K7CL, MDFIC, MEDAG, MEST, MFAP2, MFAP4, MGARP, MGP, MIB2, MLPH, MMP14, MMP19, MRGPRF, NAP1L3, NEGR1, NEXN, NFATC4, NFKBIZ, NID1, NID2, NINL, NIPAL2, NOTCH3, NYNRIN, OLFML1, ORMDL3, OSR2, OTUD1, P4HA3, PAMR1, PAPPA, PAPSS2, PBLD, PCDH18, PCSK5, PDGFRA, PDLIM4, PEAR1, PHETA2, PIK3IP1, PIWIL4, PLA2R1, PLAT, PLEKHA4, PLPP5, PLXDC1, PLXDC2, PLXND1, POSTN, PPP1R14A, PPP1R3C, PRR16, PRR5L, PRRX1, PRSS12, PTGDS, PTN, QPCT, RAB2A, RAB3B, RAMP1, RASD1, RCN3, RECK, RFTN1, RFTN2, RGS4, RHOJ, RPS27L, RPS4Y1, RRBP1, SCUBE2, SCUBE3, SELENOP, SEPTIN11, SERPINE2, SERPINF1, SERPING1, SH3RF1, SLC2A3, SNX25, SPARC, SPATS2L, SRPX2, SSPN, STC2, SUGCT, SULF1, SVEP1, SYNC, SYNPO2, TAGLN, TFPI, TGM2, THBS1, THBS2, THY1, TIMP3, TMEM165, TMEM200A, TMEM204, TMEM47, TMTC1, TNFRSF10D, TNFRSF11B, TRAM2, TRIB2, TRPV2, TWIST2, UNC5B, VEGFC, ZBTB47, ZNF846, ZNF880

Column: 41598_2017_8329_MOESM2_ESM.xlsx-FOXO4up-ENSEMBL_GENE_ID
Caption: characteristic direction (with false discovery rates lower than 0.05) are reported in Supplementary File **SF2**  Supplementary file 2
Genes (116): ABLIM1, ADGRG6, AGR2, AKT1S1, APLP2, ARFIP1, BRIP1, BTG2, CBFA2T2, CBFB, CDK2, CFL2, CHRDL1, CLK4, CNR1, COL4A6, CPVL, CRIP2, CTLA4, DDIT4, DDIT4L, DDX17, DTNA, EIF4G1, ETS1, ETV1, ETV4, F11R, FGF12, FGF13, FIP1L1, FUS, G3BP2, GFRA1, GNS, GPR39, GRB7, GTPBP2, HEY1, HIBADH, HMGB2, HPCAL1, HS6ST2, ID4, IL13RA1, IL6ST, ILF3, ISYNA1, ITGA10, ITGB4, ITGB8, ITPR3, KBTBD2, KIF20A, KLF5, LPP, LURAP1L, MAT2A, MBNL1, MBNL2, MCM7, MEF2C, MGAT4B, MOCS3, NCAM1, NF1, NFATC3, NFE2L2, NNT, NRP2, NSD2, PAICS, PALMD, PDE7A, PDLIM3, PDPR, PGRMC1, PIK3C2A, PITX1, PITX2, PLD1, POLR1C, PSEN1, PTPN12, RAB6A, RAD21, RAD23A, RALGPS2, RBM5, RGS20, RHOB, SFXN4, SLC7A11, SLITRK6, SLMAP, SMAD1, SMAD3, SORT1, SP1, STAT5B, STX16, TENT2, TFAP2A, TJP1, TLE1, TMOD3, TP53, TPR, TYRO3, UBE2H, UBE4B, XPO7, YTHDF3, ZBTB18, ZNF24, ZNF277

Column: 41598_2017_8329_MOESM2_ESM.xlsx-LEF1down-ENSEMBL_GENE_ID
Caption: characteristic direction (with false discovery rates lower than 0.05) are reported in Supplementary File **SF2**  Supplementary file 2
Genes (204): A2M, ACSL5, ADAM12, ADAMTS12, ADAMTSL1, ADGRA2, AKAP12, ALCAM, AMPD3, ANGPT1, ANK3, ANKH, ANKRD12, ANXA3, AR, ARHGAP24, ARX, ASPH, ATOH8, ATP8A1, ATRX, B3GALT2, BACE1, BARX1, BDNF, BRAF, BTRC, CAB39L, CACNA2D1, CACNB2, CADPS, CALD1, CAVIN2, CDC42, CDH11, CDH13, CDH6, CDKN1C, CHL1, CHODL, CLIC6, CMIP, COL11A1, COL12A1, COL13A1, COL15A1, COL5A1, COL5A3, CPB1, CREM, CRLF1, CYFIP2, CYP1B1, CYP2E1, DCN, DDX17, DIO2, DKK1, DKK2, DOCK11, DPF3, EBF2, EED, EGR3, EMP1, ENPP2, EPC1, ESM1, F2R, FAP, FGF9, FMOD, FOXF2, FST, FXYD6, FZD7, GC, GDNF, GLI2, GLRX, GRIA3, GRK5, H3-3B, HAS2, HECTD1, HOOK3, HOXA5, HOXB5, HSD11B1, IGFBP6, IL6, INHBA, INPP4A, IRAG1, ISL1, ITGAM, JAG1, JAM3, KCND2, KCNJ2, KCTD12, KIT, KREMEN1, KRT23, KYNU, LAMA4, LDB2, LIFR, LIMK2, LMO7, LOX, LOXL3, LRRC17, LRRN3, MAB21L1, MAF, MAFB, MAFF, MAP3K13, MASP1, MBP, MFAP2, MMP14, MMP16, MN1, MYH10, MYO10, MYT1, NAV3, NEXN, NFATC4, NID2, NINJ2, NKX2-3, NMRK1, NOG, NOTCH3, NR4A2, NR4A3, NREP, NRIP3, NRK, ONECUT2, OPCML, ORMDL3, OSBPL8, PAK1, PBX3, PCDH18, PCDH9, PCSK1, PDE1A, PDE7A, PDGFRA, PIPOX, PLA2G4A, PLAG1, PLXND1, PRKAR2B, PRRX1, RAB33A, RAPH1, RARA, RASGEF1B, RECK, RORA, RRBP1, SALL2, SATB1, SCG2, SCN2B, SCUBE2, SCUBE3, SDCCAG8, SF1, SFRP2, SGCD, SLC7A8, SMARCA2, SNAP25, SNCAIP, SOCS2, SOCS5, STC2, STEAP2, STMN2, STMN3, SULF1, SYNPO2L, SYTL2, TACSTD2, TBX3, TCF21, TCF4, TF, TMOD2, TNFRSF21, TNFSF13B, TRIB2, TRPC4, UBE2H, UTY, ZFPM2, ZNF521
